Gene lists read by software from the paper's tables and supplementary files (Rummagene). Names were converted to human gene symbols, whatever the organism studied; row order is not kept.

Genes (5): HK1, HK2, HK3, TK1, TK2
Column: mmc1.docx-0-Sample

Paper: PMC12020876
